Paper: PMC8732340
Gene lists read by software from the paper's tables and supplementary files (Rummagene). Names were converted to human gene symbols, whatever the organism studied; row order is not kept.

Column: MOL2-16-104-s001.docx-2-mRNA_Expression
Caption: were eligible for the study. Eligibility was verified by the principal investigator (SPA) (Table **S1**)  Table. S1. List of inclusion and exclusion criteria for the Side Out 2 trial. Table S2. Biomarkers measured as part of the MoMP for patients enrolled in the Side Out 2 trial Table S3. Summary of treatment selected by physicians empirically compared to regimens selected based on MoMPs. Table S4. Summary of adverse events recorded during the Side Out 2 trial. Table S5. Summary of Best Response for the 25 patients evaluated in the trial (PD: progressive disease, SD: stable disease; PR: partial response, respectively). Table S6. Regimen, GMI, and overall best response for the 22 patients with TOPO1 overexpression that were treated with an irinotecan‐based regimen. Fig. S1. GMI values of the 25 patients enrolled in the Side Out 2 trial for whom treatment was selected based on MoMP. Fig. S2. Selected examples of TOPO1 staining in two metastatic breast cancer patients  Click here for additional data file
Genes (28): ALK, AR, AREG, ARID1A, AURKA, BAD, BAX, BCL2, BIRC5, BRCA1, CA9, CCND1, CCND2, CCND3, CCNE1, CDA, CDH1, CDK4, CDK6, CDKN2A, CES2, CHUK, DCK, DHFR, DPYD, EGFR, EPHA2, ERBB2

Column: MOL2-16-104-s001.docx-2-mRNA_Expression_1
Genes (29): ERBB2, ERBB3, ERCC1, EREG, ESR1, EZH2, FGF3, FGF4, FGFR1, FGFR2, FGFR3, IGF1R, KDR, KIT, LRP6, MET, MGMT, MITF, MTOR, MYC, MYCN, NFKB1, NTRK1, PARP1, PDGFRB, PGR, SMAD4, TOP2A, VEGFA

Column: MOL2-16-104-s001.docx-2-mRNA_Expression_2
Genes (21): ALK, AR, CA9, CD274, ERBB2, IDO1, MET, MGMT, PTEN, PTGS2, PTPN6, RELA, RPS6KB1, RRM1, SLC29A1, SSTR2, TOP2A, TUBB3, TYMP, TYMS, VEGFA

Column: MOL2-16-104-s001.docx-2-DNA_Mutation
Genes (23): ABCB1, AKT1, ALK, BRAF, BRCA1, BRCA2, CHEK1, CREBBP, CSF1R, EGFR, EP300, ERBB2, ERBB4, ERCC2, ERRFI1, ESR1, MLH1, MSH2, MSH6, PMS2, RET, ROS1, TUBB3

Column: MOL2-16-104-s001.docx-2-DNA_Mutation_1
Genes (29): ALK, AXL, BRAF, CCND1, EZH2, FGD4, FGFR1, FGFR2, FGFR3, FLT3, GATA3, GNAQ, GNAS, HRAS, IDH1, IDH2, IGF1R, KIT, KRAS, MAP2K1, MAP2K2, MAP3K1, MDM2, MET, NRG1, NTRK1, NTRK2, NTRK3, PPARG

Column: MOL2-16-104-s001.docx-2-DNA_Mutation_2
Genes (16): MET, MSH6, MTOR, NRAS, PDGFRA, PIK3CA, PTCH1, RAF1, RET, ROS1, SMO, STAT3, TGFBR2, THADA, TSC1, TSC2
